Source: Rummagene, which extracts columns of genes from supplementary tables. Genes are given as human symbols even where the study used another organism, and not in the table's order.

Genes (74): A2M ALDOB AMPD3 ANP32E BBS1 C2 C4B CALM2 CCDC80 CCL15 CCL21 CCT4 CELSR1 CILP CKM COL14A1 CST6 CTSH EEF2 EFNA1 F2 F5 FGL1 GCLC GCNT4 GLIPR2 GPX3 GSN H1-4 HBA2 HERC1 HMCN2 HNRNPF HSPD1 INHBE KRT6A KRT73 KRTDAP LCN1 LILRA3 LILRB2 LMAN2 LTBP2 MARCKSL1 MARCO MED27 MT1X MTMR1 NNMT NRAP OLFM1 PDGFB PGAM4 PGLYRP1 PLA2G2A PON3 PREPL PRG2 PROS1 REG3A RPL12 S100A7 SAA2 SFN SFTPB SLC22A17 SMOC2 SPTB STOM TFRC TIMP1 TKT TMEM198 TUFM
Column: mmc2.xlsx-Proteins-Gene_Symbol
Caption: Multimedia component 2

Paper: PMC7404570
